Source: Rummagene, which extracts columns of genes from supplementary tables. Genes are given as human symbols even where the study used another organism, and not in the table's order.

Genes (8): ACTB, BMP2, CFL1, CXCL8, FOSL1, HSPA1A, IL1A, SOD1
Column: srep37664.nxml--Gene_symbol
Caption: (Qiagen, Germany). Primers (Integrated DNA technologies, Singapore) used for PCR reactions were listed in **Table 1**  DNA sequence of primer pairs used for quantitative real time PCRIL1AFOSL1HSPA1ABMP2CFL1IL8HSP27SOD1ACTB

Paper: PMC5124859
